Paper: PMC11231378
Source: Rummagene, which extracts columns of genes from supplementary tables. Genes are given as human symbols even where the study used another organism, and not in the table's order.

Column: fgene-15-1397352.nxml-TABLE_1-Gene_name
Genes (6): PTGS2 CYP1A1 NOS1 XDH MAOB CYBA

Column: fgene-15-1397352.nxml-TABLE_2-Gene_name
Genes (9): GSR CAT HMOX1 TXN2 GLUL GSS GSTM1 GPX1 SOD1
